Paper: PMC10707146
Source: Rummagene, which extracts columns of genes from supplementary tables. Genes are given as human symbols even where the study used another organism, and not in the table's order.

Column: ijms-24-17021.nxml--Genotype
Genes (5): SPTB, ANK1, SPTA1, PIEZO1, SLC4A1
